Source: Rummagene, which extracts columns of genes from supplementary tables. Genes are given as human symbols even where the study used another organism, and not in the table's order.

Genes (20): COPS7B, GPT2, MYBPH, HSPB1, MYLK, CARNS1, ART3, CAPN2, CALU, PSME2, PEBP4, MSN, DYNLT1, FSCN1, JPT2, S100A13, CBR1, ADH1B, HPRT1, GNAS
Column: PHY2-14-e71141-s014.xlsx-SUPP_fry_leading-gene

Genes (1218): TMA7, GDI2, COPB2, NDUFV2, UGP2, CLU, EIF3E, SLC44A2, AP1M1, CORO6, COPS4, PDLIM7, COQ5, MRPL21, MYH7, RCSD1, PMM2, EEF2, MRPS5, COX7B, SPR, SELENBP1, FBN1, RPS11, GLRX3, MT-ND2, YWHAG, DYNC1I2, MRPS21, EIF5, ISOC2, DEPTOR, PRDX6, SCFD1, SLC29A1, CUL3, LTBP3, ANKRD2, NDUFA10, IFIT2, NRAP, CTSZ, KGD4, PSMD10, CHDH, SETD7, PAFAH1B2, DBI, SERPINB6, CA2, SUOX, TACC2, KLHDC8B, ERP44, DNM1L, ATP5PD, KRT5, DPP7, ECI2, ACTN2, MYOZ3, NDUFV3, CDV3, CUL1, H2BC4, GMPR2, PRDX1, MYL3, ACO1, NDUFS2, GSN, MAP3K20, TOM1, GRHPR, MLYCD, HNRNPR, AGK, LNPK, HDDC2, NUDT3, PALLD, RAC1, CAST, OLA1, MUSTN1, GPHN, MAP4, PLN, LSS, BAG3, PDK1, TOMM22, HNRNPH3, HMGB1, HSD17B10, ACADS, CSRP3, GPX3, TARS1, HPRT1, TRDN, RAB12, RPL12, MSN, ACADSB, RIDA, FAH, H1-0, DDAH1, RALA, PIP4K2A, CAPN1, CKM, KPNA6, CLIP2, OSBPL11, IFITM1, YWHAE, TPM1, NDUFA7, RPL19, ANXA2, DAD1, TIMCC, HSPBP1, RPL23, CYB5R1, FDX1, SLC1A4, PSMA1, PGRMC1, HSDL2, CALU, THBS4, XPO7, TSLIG3A, MRRF, RPN1, BLVRB, PSMC3, MECP2, MFN2, DENND5A, ADSS2, RPS16, GNAI2, CCT4, GPT2, TMLHE, EEF1D, TCP1, S100A6, SYNE2, TXNRD1, AK2, UCHL3, UQCC5, SCARB2, COL18A1, SEC22B, MYBPC1, KRT18, EEF1G, YBX1, EFEMP1, BCAP31, ITGA7, CAND2, RHOA, RPS4X, BCAT2, SYNPO2L, MOB1A, TSN, SUMO2, RPL22, ACSS1, CARNS1, ARCN1, LMAN1, MYOT, MAPK13, BKGD, FABP4, EIF2B3, CLTC, SESN1, TPM3, PGK1, UBQLN1, PPID, EIF3G, DNAJB2, COBL, SARS1, NAPA, KCTD12, SGCA, CD99, TNNC1, SNRPD3, DMAC2L, PTPA, RPS15, PARVB, EIF3K, MYPN, SERBP1, PSMA7, PRXL2A, KRT1, TMEM230, RPS26, PDAP1, HSPB8, MAOB, COL1A1, COQ7, PRDX4, MYO18A, S100A16, CSTA, APOL2, FKBP4, TXNDC17, PCBD2, RDX, HBS1L, BDH1, ARPC4, ECI1, ANXA7, TMEM245, SDR39U1, PSMB4, UBQLN2, CPNE3, PFN2, ASS1, GBE1, TMPO, TOM1L2, STAC3, TNNC2, ATP6V1G1, LDHA, ECHDC3, C1QBP, TYMP, UBE2K, NXN, OGDH, RBBP7, DCTN6, ELOC, GLUL, MAPT, NDUFS3, ALDH6A1, KHSRP, RPS17, ENDOG, EIF3C, ALDH9A1, RPL5, SLK, NUTF2, DIABLO, DCUN1D1, ANP32A, UTP15, PLGRKT, UBE2G1, DCTN5, TMED1, MYCBP, PDLIM1, DPP3, RBP4, RPS2, TWF2, EIF2S1, P3H4, PGM3, ASMTL, RPL11, RPS24, USP14, PCYT1A, KARS1, TALDO1, NIPSNAP3A, SCP2, ITGB1, APRT, EEF1A2, MMGT1, IARS1, PCBP1, ABHD16A, ACYP2, AKR1A1, STAT5B, MTDH, NUBPL, SND1, PPP1R2, CRELD1, HDGF, BPNT1, HADH, TATDN1, ACP1, DHCR24, MRPS25, RTCA, FIS1, RPL10A, LRRC20, WDR77, CSNK2A1, MYL9, GPC1, COPS7B, CNBP, METAP2, PHKG1, NOL3, APOOL, TXNRD2, RAD23A, NDUFA1, ABRAXAS2, TRMT112, STIP1, GCSH, CAPZA2, NLRX1, PDIA3, LAMA2, CLTB, RPL32, MICU2, PTGES2, UFM1, GALM, MICOS13, PSMD1, HCFC2, UBE3A, USO1, PNPO, FXYD1, AKAP1, RPS19, SLC25A11, LSM8, MCCC2, UQCRB, RARS1, PURB, CAPG, SHMT1, HNRNPD, STXBP3, RPL17, HDLBP, MGST2, LDHD, CLASP2, RPL30, EIF3M, WDR1, RPL6, PFKL, GSTM3, MAPRE1, IMMT, ATPAF2, CDC42, UBE2F, MRPS35, PPP3CB, TRAP1, MYBPC2, NHLRC2, AAMDC, ANXA3, HSP90B1, MTM1, PSMD11, TXNL1, DYNLT1, AHNAK, MT-CO1, HSPA8, TBC1D24, SLC16A3, COPS2, PPIL3, VWA8, COA6, ALDH1B1, SEC61B, IVD, UQCR11, DCD, FXN, NT5C3A, COX11, DCAF8, RPS9, FLNC, ST13, HP1BP3, NADK2, RPL27, DHX15, SAE1, COPS7A, DES, XIRP1, ISCA2, HRC, KLHL41, CALD1, JUP, C11orf68, EMC1, PSMB1, PTGR1, HIKESHI, PHYKPL, MAPRE3, CAVIN2, HSPA5, DDX3X, SSR4, RPS7, ECHDC2, VPS28, PSMD9, SLC25A24, GNB1, LYRM7, RPS14, HDHD2, SEPTIN11, EPHA2, HADHB, CLEC3B, PRUNE1, MTHFD1, BUB3, PSMC6, NDUFA13, COL6A2, TBCA, EIF2S2, MXRA7, RTN4IP1, DNAJA4, MB, MTX2, TRIP10, TFG, HSPB2, FUS, PFKFB1, SEPTIN2, GLO1, LARS1, TIMM10, GSPT1, ASAH1, TFRC, CDH13, NAE1, ADH5, PSME2, TES, COX6C, ACO2, CKB, SERPINF1, TSPAN8, RPL7A, TFAM, THOP1, UBE2V2, GPD1L, ALPK3, VWF, OPA3, ABHD10, CAPN3, WARS1, TLN2, ATP2A3, RPS23, ACTN4, BABAM1, NTPCR, ATP5F1D, TRIM54, SMTN, ATP5PB, MCCC1, LRG1, PSME4, NID1, STOM, SDHA, SLC25A3, AKR1B1, BCO2, SBDS, NAMPT, GLOD4, MAVS, RASA4, NUDT9, UBE2I, NDUFB4, MRPL38, TBCE, PPP6R1, MIEN1, PAICS, FAHD1, TNMD, QKI, ALDOC, OPLAH, TMEM43, CCDC124, KLHL40, JCHAIN, PCBD1, SMPX, PCMT1, COL6A1, SH3GLB2, SZRD1, CDC37, MEMO1, XPO1, DNAJA2, NAP1L1, RACK1, EEFSEC, GABARAPL2, ADIPOQ, RPL26, RPL13A, BCL2L13, PLIN5, PANK4, APOD, TOMM70, PPP1R3A, VDAC1, CLIC1, AZGP1, RPS5, STIM1, MYH14, TMOD4, NDUFA6, GLRX5, TUBA8, PIAS2, GSK3A, UBXN6, NPC2, ARAF, SEC24C, EIF3D, RPLP0, RBM3, FABP3, IL18, PRKAR1A, CMC2, APOO, MDP1, DYSF, PMPCA, NSFL1C, EHBP1L1, RPL31, VCP, GOT1, LMNA, TMX3, COMT, ATP2B1, EIF4H, SEC23IP, RAB1A, NACA, COQ3, TMT1A, PPP1R7, PSMC1, PPP1CA, SLC25A46, PHKA1, MAP2K1, NFIC, RBL1, RPL38, PKM, ATP2A1, MDH1, QARS1, ACADVL, PTGES3, CAVIN1, CCDC47, GANAB, PICALM, VPS4A, TUBB, RPA1, PTRHD1, MAOA, PFDN4, RSU1, SOD1, ALDH5A1, BANF1, HSPB7, COQ8A, PCCA, ADI1, NEXN, MRPL4, RPL28, PLIN2, TNNT3, COPG1, CRAT, MYH2, MPP1, COA3, PPP5C, TUBB4B, PSMD2, ATP5PF, MBNL1, HDGFL2, ACTA1, EIF6, GSTP1, TBC1D4, TSC22D1, NDUFAF2, CACNG1, EHD2, PYURF, ART3, PSMA4, NFU1, LUC7L2, CUL5, KRT2, RAB7A, DYNLRB1, RRAD, EIF3F, SRP14, DYNLL1, RDH11, PTRH2, ZYX, ELOB, FN3K, TKFC, CALM1, ERO1A, LIMCH1, MICOS10, YARS1, CYB5R3, NAXD, GPX1, APOE, TPM2, RPL24, GAMT, CARM1, ME2, HSPE1, U2AF2, GYS1, ETFB, JPT1, MRPL13, EZR, MVP, MPC1, RAB35, LIMS3, PTMS, NIT1, LACTB2, TNPO1, OSTC, PGAM5, AASDHPPT, SAMM50, COQ6, UCHL1, PSMD7, TMX1, KRT19, IDI1, CYB5A, CILP, DNPH1, PSMB2, NOMO2, SQOR, ATP5MG, FAM120A, LMOD2, CMBL, CAPRIN1, RAB5B, RPL23A, USP24, ERI3, MAPK1, GPT, PRMT5, FNTA, EIF4A1, ACOT2, COPS3, ATP1A1, ARIH2, ADHFE1, CLIC4, IMPACT, UBA1, ETFA, DCAF6, EIF2B1, AAMP, RRAS, MICU1, NDUFAF4, PHKB, PUDP, HSD17B8, CD59, AP1B1, OPTN, FAHD2A, OCIAD1, FLG2, COX4I1, NAXE, EIF3B, EIF3J, AKT2, TNNI1, CDS2, TPT1, RPS3, PGLS, ACSS2, HARS1, ETFDH, NDUFB9, MYH13, MYO6, UCHL5, FBLN1, DCXR, GMPR, PBXIP1, MRPS18B, CAV2, ACSF2, GCLM, RAD23B, USP15, RPS12, TMED2, PLIN4, ARHGAP1, SPTBN1, CAMK2A, HAT1, CAT, GAPDH, ATP2A2, SAR1A, FLNB, CALR, TACO1, CAPZA1, PGM5, SRPRB, ACOT1, CASQ1, MYOF, SNAP29, ACTR1A, PPIL1, ACAA1, DCTPP1, COX7A2L, SUCLG2, TGFBI, RPS15A, ALDH1L1, COL3A1, NARS1, CHMP2A, SOD2, OTUB1, RNF114, UBE2Z, PPA1, PSMD14, TECR, MT-ND5, GALK1, RPS8, NIPSNAP3B, UBE2B, VPS13C, HSPA2, ACTN1, ADK, ALDH1A1, FKBP5, NDUFB7, ALDH3A2, RTCB, DNPEP, CBR1, GNG12, LDHB, SGTA, DDT, DRG2, PEBP1, GDI1, COX7C, SEPTIN9, DPT, EEF1B2, IDH1, RPL4, BGN, LACTB, HLA-DRB1, NDUFA12, PARVA, CSE1L, MTPN, IST1, HMGB2, PDLIM3, SYNPO2, VDAC3, TNS1, YWHAZ, RPS20, PFDN2, COQ9, CHCHD3, PDE4DIP, CHCHD7, EEA1, CASQ2, FKBP1A, MAT2B, COL7A1, PSMC2, EIF2A, ECH1, PSMA3, RPL29, COX5B, OBSCN, SPTAN1, FABP5, MECR, DNAJB4, RPL18A, PALMD, FLNA, DPYSL3, SH3GLB1, ANXA11, MYBPH, PAFAH1B3, BST2, CELF1, NGLY1, NUDT2, NUDT16, SLC35A4, PEX11B, GCDH, SH3BGR, PNPT1, NT5C1A, CPT2, SNX5, CACNA2D1, IDE, ASPH, COL15A1, TNNT1, DDX17, ALDH2, SPATA20, PPME1, TIGAR, GNPDA1, VPS26A, RPA3, GARS1, DYNC1H1, SSB, H6PD, AHCY, RPS25, KRT10, ARHGDIB, SLC27A1, ENO3, TNNI2, DUSP3, CAMK2D, DAZAP1, MAP2K4, ACAT1, GCN1, GPD2, CAPZB, RPL13, CSRP1, FERMT2, CPT1B, RNH1, AKR1C2, RPS6, AGL, SH3BGRL, CS, CKAP4, MFN1, CCT7, PIN1, TMOD1, LMOD3, SDHD, GSR, SSU72, CSNK2B, G3BP1, DGLUCY, CPA3, COX7A2, BCAP29, LPP, MYO1C, ARL1, LONP1, ALDOA, COPS5, EPDR1, MT-ND1, ADH1B, LAMP2, RPL36, NDUFA5, RAP1A, AKR7A2, TPPP, DDRGK1, GSTM1, SDHB, TXNDC12, KDM5B, UBAP2L, ENDOD1, EIF2B4, ARL6IP5, MAPK12, PGRMC2, AP2M1, ATIC, TXN2, MCEE, SQSTM1, DNAJC11, PSAP, PIN4, GSTM2, UBE3C, CAMK2B, TUBA4A, LRRC40, DLD, APMAP, LCP1, MYL6, MTAP, RPSA, IMPDH2, CTNNA1, RTN4, AK3, EIF1, TPD52, RPS6KA3, DCTN3, EIF3A, DHRS7, PGP, APOBEC2, OXCT1, DCPS, CDC34, PYGB, ACSL1, MAP1LC3B2, PGM1, RHOG, DNM2, SFXN4, PPP2R2A, RAB18, COPS8, COL6A3, TIPRL, TMSB4X, RPL14, MAP2K2, ATAD1, SNX6, PSMB6, MCU, TAGLN2, HSPA14, NAA10, PSMB5, SPAG9, DDI2, CBR4, HEBP2, SCO1, OSGEP, TUBA1B, SPCS1, ERAP1, PYGL, ESYT2, RPS18, SOD3, PGAM2, RPL7, PRKAR2A, EMC2, UBE2D1, HNRNPK, EHD1, FSD2, S100A13, ALDH4A1, VBP1, OSBPL1A, FUBP1, VAPA, USP5, PHKA2, RPS10, LRRC47, SNTA1, ENO2, PREB, CZIB, CUTA, MRPL53, GSS, CNDP2, RPL3L, PARK7, MT2A, RPS3A, PA2G4, TTN, PSMC4, PLPBP, UBXN1, PCYT2, RAP1B, CAVIN4, VIM, DBT, MMP24OS, SULT1A1, RPL10, ERGIC1, PELO, HAGH, MYL1, MTX1, PPA2, UBN2, ALDH7A1, MYH4, GSTO1, FXR1, CA3, UNC45B, MAP2K6, RPS27, RAB2A, CAPNS1, COMMD6, RPS13, NUBP1, DDX19A, L2HGDH, PHPT1, BZW1, MARCHF5, UFL1, PDXP, FBP1, SPRYD4, CUL4A, TMEM70, AARS1, NUCKS1, HSPB1, FLT1, ARHGDIA, CRYAB, MPST, TARS3, CP, COX6A2, TST, RAN, MRPL37, GUK1, GAA, PSMD4, RNPEP, LRPAP1, RPLP2, NIPSNAP2, ACTB, RABEP1, GHITM, EIF3I, RPL35, PREX1, PSMA2, CLPTM1, CPPED1, ANK3, EIF3L, OXSR1, TBC1D17, TAGLN, PFDN6, KPNB1, ABHD14B, AKR1C1, TMEM126A, ATP6V1B2, MT-ATP8, EWSR1, JSRP1, RPL36AL, MRPL9, EIF4B, CCT5, PRKCSH, NUDT19, THRB, SET, MYH9, ACAA2, HSPB3, CTSD, IBA57, EEF1A1, MRPL1, COPA, HADHA, MRPS18A, NDUFB6, RPL37A, RPS21, MCTS1, THNSL1, PLAA, SERPINF2, RPL8, YKT6, PSMA6, FDPS, PITHD1, GLIPR2, SFPQ, MYOZ1
Column: PHY2-14-e71141-s014.xlsx-SUPP_rrho2_aging_hotspot-gene

Genes (25): CLTB, TOMM22, NDUFB6, TMEM143, TOMM70, NDUFS7, ACP1, REEP5, FLT1, NDUFB9, PLEKHF1, NDUFS6, XIRP1, DCTN5, SLC25A46, RPA2, NDUFA6, GANAB, LAMC1, MT-ND1, UBE2B, NDUFV2, EMD, BIN1, SSU72
Column: PHY2-14-e71141-s014.xlsx-SUPP_young_dep_discord-gene

Genes (90): NDUFA3, GOT2, RPL4, SLC25A3, ATP2A1, RPS16, RPSA, MYOF, ACTN2, CAMK2D, RPS5, PCYOX1, ATP2A3, ATP5PO, MAPT, NDUFB4, CRAT, RPL17, PSMD14, RHOA, MYOM1, RPS21, RPLP2, CCT5, KPNB1, EEF1A2, TUBA1B, ESD, TPM2, NEDD8, MSN, RPL22, NDUFS8, PDE4DIP, NDUFC2, ALDH5A1, RPS27A, EEF1A1, RPL6, DYSF, NDUFV1, RPL7, ATP5MG, RPLP0, PSMA4, EIF2S3, ATP5F1C, PTGES2, HSPA8, RPL5, FH, TPM1, ETFB, ATP5F1A, OGDH, TST, FKBP1A, RPS7, TUBB, PSMD3, NDUFS7, RPS4X, ATP5PB, NDUFV2, HMGCL, DYNC1H1, ETFA, MYOZ1, ACTN1, RPL19, RACK1, ACTN4, TNNI2, TMOD4, NDUFA7, EIF5A, BZW1, REEP5, NDUFA5, LRMDA, NDUFS1, RPL10A, ATP5ME, RPL28, RPS18, IDH2, RPS3A, ATP5PD, ACO2, TNNT3
Column: PHY2-14-e71141-s005.xlsx-WGCNA_hub_proteins-gene

Genes (1558): CLIC5, DCTN6, FN3K, RAP1B, HSD17B8, SIRT5, SUCLG2, CNDP2, ALDH4A1, ACADVL, LACTB, C1QBP, PRKCQ, NNT, GSTZ1, GDI2, SGTA, DCN, MMGT1, NDUFB1, SMYD1, TNNI2, RAB14, NDUFB6, QKI, BLVRB, YWHAB, CZIB, PAICS, CBR1, CAPN1, SRPRB, COX7A2L, RAB35, PRXL2A, RPA3, SETD7, TNMD, PAFAH1B1, IDH3B, FARSB, PYGL, CHDH, VPS4B, OPA1, ACTB, GNB1, MYH7, XRCC5, HNRNPH1, YARS1, LRPAP1, GNB2, SIRT3, PSMA1, ATP5PD, RPL37A, CHMP1B, MLYCD, PSMB6, DEFA3, TOLLIP, CCDC124, BST2, ACOT1, AK3, TCAP, CKMT2, RPL34, JPH1, CKAP4, HNRNPA1, MGST3, PABPC4, DENR, UCHL3, MRPS35, AKR1B1, AFG3L2, USP15, ATP1B1, DYNC1I2, ACOT2, TPM1, RACK1, ACAA2, PRKAB2, MYH13, NIPSNAP1, ISCA2, CAP1, TMSB4X, PSMA6, CSRP3, EIF3C, NPEPL1, HSPB8, GNPDA1, SH3GLB1, EIF3H, NDUFA1, PKM, RPS15A, CCT6A, PEA15, ABHD6, ATP2A1, RPL31, RPS20, CAST, RPS4X, MRPL54, ASAH1, HSDL2, TPT1, EIF2A, EIF3B, PDLIM1, ARCN1, MOGS, AHCY, FBLN1, XIRP1, ANK3, EIF2S1, ARPC5L, PYURF, MYH8, PRKAR2A, CKB, PFDN4, COL4A1, SLC20A2, COX17, OCIAD1, NPM1, TOMM22, MCTS1, ETFRF1, CPT1B, ERP29, MYOM1, MPST, VPS4A, FARSA, COQ10B, IAH1, TNNT1, MEMO1, TNNI1, RPL27, TRIM54, RPL10A, DNAJA4, MYOZ3, VCP, TXLNB, SLIRP, BCKDHA, PHYKPL, HRC, SHMT2, PLS3, PRKG1, ERH, DHRS7, TTN, EIF4A1, FABP5, HNRNPR, PFDN6, DDAH1, RAN, BCS1L, GPI, SORD, SRL, PRKAG1, ECHDC2, PRPSAP1, SNX5, PRMT1, S100A6, RPL13A, PIN1, RPN2, MARCHF5, COX7A2, QARS1, CUL4A, RPL19, LRMDA, KARS1, OSGEP, APOBEC2, PCYOX1, BCL2L13, RPS28, SCRN2, PITHD1, ETHE1, CTTN, EEF1A1, CA2, PPA2, ACTA1, DDX6, C11orf68, CLIP1, ASPA, MAVS, PREP, NMT1, PCYT2, DCTN1, CHCHD7, EMD, PDK1, VAT1, AP1B1, SYNCRIP, STUB1, RAB5C, NDRG2, ATP5MF, HPRT1, RPSA, CSTB, HSCB, PRELP, HP1BP3, TMEM11, PSME2, MSN, RNF123, VAPA, MARS1, SCCPDH, UNC45B, EPHX1, TPSB2, RPLP2, TMEM109, AP2M1, ARPC1B, PRPS1, ATP5F1C, PURA, IDI1, EIF4A2, RDH11, PLIN5, TMEM38A, CSDE1, UBL4A, HADHA, HIBADH, EIF1AX, NDUFA9, BCAP29, CHMP2B, NES, DES, COL6A2, AKR1C1, ADSS1, SND1, RTCA, AHCYL1, GOT2, SH3BGRL3, TALDO1, NDUFA13, SF3B2, FNDC3A, NUCLEOLIN, HCFC2, NDUFA8, CACYBP, SSPN, NONO, NDUFAF4, BAG3, TAGLN2, DBNL, MCEE, PGAM1, UBR4, COX11, GAPDH, PLIN4, CASQ1, PPP3R1, CMC2, NAE1, STX7, RPL7A, HLA-A, JPH2, TRAP1, NDUFA5, UQCR11, MTDH, NDUFAF2, GART, BROX, MRPL46, CUL2, H1-0, PSMD8, ATIC, FKBP4, TUBB6, STIM1, DMD, COL15A1, DMAC2L, ZYX, HSPB6, DDB1, FLNB, CACNG1, PITPNA, MRPL9, ECI1, MT-CO1, IDH3A, HSPA9, ACAA1, NUDT3, NAP1L1, KCTD12, MYOZ1, DPYSL2, MDP1, NAXD, SPAG9, MRPL21, AP1M1, TWF2, PDLIM7, MAPK3, NDUFS4, IFITM1, G3BP1, DDI2, PFDN1, PPP6R1, PSMD2, LMOD3, HLA-B, LMOD2, AHSA1, LDHB, ADSL, PIN4, SAE1, GLRX3, SLC25A6, RHOG, DYNLL1, MRPS15, DNAJA1, RPL36AL, MAP4, HSPB7, GPT, CALU, EGLN1, RPL28, DDX1, AKAP1, THNSL1, CANX, GLUD1, LPCAT3, ENO1, ABHD16A, CACNB3, SQSTM1, ACADS, RPS9, TSLIG3A, XPO1, RABEP1, DPYSL3, PFN2, RPL38, COPS4, THRB, SYPL2, PPP2R1A, MT-ND1, RPL6, HDHD5, LANCL2, CHP1, PPP1CB, BAIAP3, DEK, ME1, HADHB, H3-3A, RPA2, NDUFB11, BANF1, CUL5, MRPS18A, ETFA, IPO5, PPM1A, HMGCL, SH3BGR, MAP1LC3B2, GPX1, PGK1, SRSF1, APEH, COMMD7, NLRX1, NT5C3A, S100A16, HSP90AA1, MYOM2, BCAM, MRPL38, CDC37, CSNK2B, SPRYD4, MT-CO2, TIPRL, LACTB2, CTSD, ELAVL1, HNRNPDL, TNNC1, LAMP2, ALKBH3, ATP5PB, BKGD, BUB3, NDUFA2, LAMTOR1, DLD, SPATA20, IMPDH2, MFN1, CD151, SNF8, SDR39U1, PRDX6, ART3, USO1, FKBP5, HACL2, CTSB, DCTN4, LGALS1, NDUFV2, APRT, CHMP4B, CYB5R3, IDH2, NUDT16, TXNDC5, RPN1, GSR, MIEN1, SERPINH1, DNAJA3, COA6, RPS17, TECR, TSN, DDX3X, LSM8, PPP2R5A, SDHB, UQCRH, DYNC1LI1, GSTM1, KPNA3, RBP4, ATP6V1E1, MYH2, GMPR2, ACTN3, PSMD3, SULT1A1, VAPB, CCT4, JPT1, LTBP3, ESD, NDUFA10, KTN1, LARS1, PSME4, SARS2, GLRX5, RPL36, PSMA2, CRKL, LMNB2, COMMD6, RPS16, MICU2, MYL12B, KLHL40, PGM1, PTGR1, SYNPO, ERMP1, TUBA4A, TMEM120A, QDPR, AIFM1, RPL11, GCN1, ANK2, NEXN, DIABLO, PPIF, TMEM43, PDHA1, ALDOC, RBM3, FAM162A, AARSD1, ERO1A, STOML2, EIF3L, EIF3E, TMEM63A, OSTC, ALAD, PRKDC, UBAC1, PSMB5, EIF6, TRIM72, STAC3, RPS18, TMED2, P4HB, LGALS3, IMPA2, PSMD12, NFU1, NME2, MICU1, NEK9, CHCHD3, DCTPP1, RARS1, MVP, HMGB2, NDUFV1, RPL18A, MRPL12, ALDH2, HSPD1, PSMD14, PARK7, MPC1, ACADM, RTN4, GSPT1, MYOZ2, RPL35A, CAMK2G, NDUFB4, CHMP5, ACYP2, MRPS5, COL4A2, SELENBP1, IMMT, CARS1, CPPED1, SUPV3L1, PFKL, EEFSEC, SYNGR2, CORO6, UBE2N, NTMT1, PTMA, RPL3, PSMC4, DCUN1D1, REEP5, CTSZ, NDUFA6, ACOT13, NPEPPS, IARS1, NDUFA3, DPT, TPM2, LMCD1, MOB4, HNRNPA2B1, RPS10, CLU, WDR1, ACTR3, TNPO1, NAXE, BDH1, SLC25A42, ELOC, HSD17B12, RRAS, SLK, MYH4, TUFM, CMBL, ELOB, EPS15L1, CCDC47, ANP32A, FIS1, FHL3, SNX12, FHOD1, ETFDH, COX5A, RGS12, ATP2A3, RALA, PPA1, PDIA4, GPT2, MYLK, RABL3, BCAP31, RPL14, DDRGK1, PNPO, PTCD3, EMC3, PCCB, TUBA8, PRKAR1A, DCXR, MRPL13, EIF2S3, TPD52, FKBP3, SLC44A2, NUDT19, SPEG, TMX2, ENDOD1, CLASP2, ANKRD2, TES, SLC25A12, PSME1, CTBP1, ETFB, APOOL, UBE2K, BABAM1, VARS1, PLIN2, WARS2, EHD4, SARS1, CAMK2A, ECHS1, ACTN4, UBN2, ACSL3, COX5B, VDAC3, GOT1, MRPL37, NDUFB7, ANXA2, CISD1, CPT1A, DCAF6, CLTC, CRYBG3, OPLAH, CCT5, RPL10, ZRANB2, EEF2K, ACO2, ACTR1A, JSRP1, AZGP1, CYB5B, NAGK, HSPE1, SLC37A4, H6PD, FLNA, LRG1, GLUL, EWSR1, GPD1L, ARPC4, EEA1, FTH1, CCT8, ACTN1, CACNA1S, RUVBL2, PELO, GNG12, CA3, AUH, DCTN2, CAPNS1, ANXA5, ACSL1, CCT3, ACOT9, RPS7, KLHL41, GANAB, NDUFB8, RPS19, PDHB, CKM, ARHGDIB, CTNNA1, TFAM, NME1, MCCC1, SELENOF, TBCB, FXR1, COPS2, EIF1, MRPL40, AIMP1, GRHPR, UBA1, SYNPO2L, CD38, TNNC2, EEF1B2, KPNA6, MMP24OS, C6orf136, SNTA1, HBS1L, NXN, KIF5B, H2BC4, MYH14, TXNDC17, MYBPC2, PHPT1, NDUFV3, AMPD1, PSMC6, RBL1, RPL35, HSPA8, TYMP, NRAP, NUDC, ADHFE1, CFL1, SCFD1, GBP2, COL1A1, PMPCB, UTP15, EEF1D, FXYD1, COPS7A, SFPQ, PPTC7, EIF4G2, APEX1, PFN1, HNRNPM, VPS29, MLEC, OSBPL11, SYNM, MAP2K4, BGN, HSPA4, PSMD7, RPS15, TSPAN8, NIT2, IL18, SSBP1, DAG1, CCT7, BCAT2, LAMC1, CACNA2D1, RCSD1, TPM3, NAPA, EIF4E, PEBP1, NPC2, PCMT1, RPL27A, SNTB2, FDXR, DHRS11, CLIC4, CAVIN1, FECH, MYH3, EMC2, GNA11, HSPB2, FAM120A, OXCT1, JPT2, MRPL36, GPD2, NFS1, TIMM13, AKR1C2, LSS, UQCC5, DNM1L, EPDR1, EIF2B1, CACNB1, TXNRD1, SRP14, HMGB1, ENO2, PPP5C, KPNB1, HSP90B1, PVALB, TMEM126A, ARL8B, NDUFB3, STAT5B, TTR, EZR, NDUFS3, MRPL22, MYPN, UBE2O, PDHX, PDPR, ATP5F1A, THAP4, RDX, PRDX4, PGM5, RTRAF, COX7A1, CLCC1, PDXK, L2HGDH, CS, PPM1B, PFKFB2, STBD1, NHLRC2, HCCS, PGD, RPL29, ITGA7, S100A11, RPS3, NDUFAB1, CLINT1, HSPA1A, ARPP19, UBA2, FAH, SH3GLB2, OGDH, GSTP1, PTRH2, PSMB2, FBP2, LIMS1, PRKRA, RPL32, EIF3A, PPIA, DNAJA2, RPL3L, PSMB7, CPT2, MT-ND4, ECH1, PRMT5, MECR, MYOM3, PNPT1, ARL6IP5, CAP2, TOMM5, AIMP2, CAPG, TUBA1B, CAPN3, LAMP1, PSMC2, STRN3, DDOST, NIBAN1, MT-ND3, SBDS, YBX1, PRKAA2, HSPA14, LRPPRC, COPB2, DPP3, CALM1, HSPB1, YBX3, COX7C, CAPZB, PCBD2, HDGF, OXSM, COX4I1, HMOX1, ATP1A1, SNRPD3, NDUFA11, COQ3, HYOU1, RPS21, NIPSNAP3B, NIPSNAP2, CAMK2B, TRDN, EIF3I, SPTAN1, VIM, DCD, PGRMC2, SLC25A5, MAP3K20, EMC1, PSMD4, APMAP, SLC27A1, SGCB, FAHD2A, FKBP1A, ADSS2, NT5C, TSFM, PDIA3, CLIP2, MTCH2, LUC7L2, TPP2, MACROD1, COX7B, TARDBP, MRPS18B, ASS1, SMIM20, DSTN, PSMA7, GARS1, CHCHD4, RPS14, ERLIN2, ADRM1, ECHDC3, ENO3, RAB10, TMOD1, CAV1, ATP5F1E, RPL4, PPP3CA, BZW1, PURB, NDUFS8, PDE4DIP, MOCS2, EIF5, MAPRE1, MAPRE3, ARPC2, SLC16A1, MAPT, CAND1, MYBPH, MTX2, ACTN2, SUOX, TUBB4B, DBT, ADD1, MSRB2, LDHA, SFXN4, RPL12, SORBS1, RPL22, PDLIM5, EIF3F, GALM, IARS2, GSTK1, ZNF33A, KRT18, FAM185A, RPS13, SUCLG1, EIF2S2, SOD2, PSMA4, IDH3G, CUL3, AGO2, PSMD6, TIAL1, SHMT1, TRMT112, ERAP1, FXN, ROMO1, RRAD, NUDCD2, CNIH4, ATAD3A, CDC42, RPS25, VDAC1, COL3A1, HSPG2, JAGN1, SAR1B, ISOC1, TPM4, GABARAPL2, TIMM8A, NDUFA12, RAD23B, MYL3, AHNAK, VCL, MICOS10, MT-ATP8, ANXA6, TIMM8B, LONP1, ALDOA, FBN1, MAPK1, USP13, VBP1, SFXN1, SCRN3, TACO1, PLEKHF1, TXNL1, GSTO1, CCDC137, FKBP2, DNAJB4, MYOT, SEC61A1, G3BP2, MYL6B, PPID, FH, ESYT2, RPS24, TARS1, COPS6, CLPB, PRDX1, ATP6V1A, PDLIM3, MAN2C1, PARP1, ACY1, HAT1, COQ8A, DUSP3, COX6C, MRPL11, APOO, TARS3, ARF1, ABCF1, MYL1, COQ9, PSMD11, CD99, TSPO, LIMS3, OLA1, ALDH1B1, ACADSB, TOMM70, PRPSAP2, YWHAQ, PRKCSH, ECPAS, MARCKS, TBCA, ITGB1, ACSS2, COL6A3, TSG101, NAA10, MFN2, ISOC2, DHX9, ENDOG, SYNPO2, ARHGAP1, TRMT10C, TIMM10, ATL2, COX6B1, XRCC6, KLC1, UQCR10, FSD2, SGCA, NDUFS1, CYC1, HIBCH, IDH1, RPL13, HSPB3, USP9X, OTUB1, RPL30, ATP5F1D, MAOB, GLIPR2, MAT2B, ARIH2, FBP1, NDUFB9, CHCHD2, NIPSNAP3A, ABLIM2, DCTN3, ATP2B1, CPNE3, COPS5, UBE2I, COL1A2, HEBP1, RAB2A, AP2A1, SDHA, PDP1, KPNA1, MTAP, SLMAP, AKR1C3, PALLD, ABHD11, UBE2L3, BTF3L4, PADI2, ATP5IF1, OPTN, CCT2, NADK2, RPS6, EIF3G, LRBA, HSPA5, COQ6, TIMM21, SDHC, AK2, TNS1, CTSG, PSMD13, TPI1, DGLUCY, DARS1, NDUFS7, PXN, TMED10, RPL26, ATAD1, EIF3J, MYO1C, PRKACA, APOL2, ENOPH1, RTN2, PTGES3, FUNDC2, PLEC, CAVIN4, TCP1, CD59, GAA, MOB1A, EML1, EIF2B3, LMAN1, PPP1R14B, MYCBP, NDUFS2, HDLBP, SDHD, TIMM44, TKFC, DEPTOR, PLAA, MB, USP14, NT5C1A, COPA, TUBB, CLTB, FHL1, RPL18, MYO18A, TBC1D4, NAP1L4, PSMD1, LAMA2, AGK, MPP1, FYCO1, UCHL1, MAOA, MDH2, SF1, ALDH5A1, CLIC1, RPS11, IVD, TGM2, ATP6V1H, RASA4, PPP1R12B, SLC25A46, MAP2K6, RMDN1, EDF1, KDM5B, TRIP10, EPRS1, DNAJC11, MYL6, HNRNPH2, MRPS25, RPL15, PTGES2, VDAC2, MYL2, NDUFA7, RNF114, TIMM9, APPL1, DYNC1H1, ATXN10, HSP90AB1, PHKA2, VCAN, PLGRKT, SMTNL1, MRPL50, MYBPC1, GCLM, SAMM50, COQ7, CES2, COQ10A, DCAF8, RNF7, SEC23IP, GSN, RPLP0, MMUT, RPS2, LYRM7, ATPAF2, SLC25A3, ZBTB9, EEF1A2, FGGY, AGMAT, TXN2, TSNAX, HINT1, PDAP1, PA2G4, PCCA, KRT10, RYR1, SET, FABP3, COA3, BPNT1, UGP2, CLUH, EHD2, PSMB3, ABCE1, NDUFC2, LYPLA1, CSRP1, RPS5, GMPR, AHCYL2, CAPRIN1, ACACA, CAMK2D, LAT, ATP5PF, SLC25A20, CASQ2, RPL17, SERBP1, PSMC5, RDH13, SURF4, AKR7A2, PLPBP, RSU1, COX6A2, RPL23A, PPIC, ILF3, CUTC, ARL1, UQCRQ, CRYAB, GBE1, UQCRC1, PLCL1, RRM2B, YWHAZ, AP2B1, ACAD8, LASP1, MT-CO3, ATP5F1B, OBSCN, GPS1, DLST, S100A13, COXFA4, LPP, EIF5A, MYO6, GPD1, DHRS7B, ACO1, CAPZA1, PSMA3, MRRF, ALDH7A1, VPS26A, PGLS, MAP2K1, ATP2B4, ACAD9, DCTN5, ACAT1, SPTBN1, IPO7, PSMA5, PIP4K2A, MPC2, RPL5, COX8A, PPIL1, PICALM, LMNA, NUDT9, RABGGTA, SLC25A13, ATP5MG, ALPK3, FAHD1, MCU, PSMC1, RPS3A, STRAP, PANK4, RPS23, DYNC1LI2, RPL23, ACSS1, DHRS4, TMEM205, FLT1, SEC31A, EEF1G, NEDD8, UQCRC2, UBAP2L, UQCRFS1, HADH, TFG, TMOD4, FABP4, SUGT1, COQ5, ACTR2, ETF1, NARS1, EIF3D, LAMB2, MTX1, RPS27A, ACSF2, NOMO2, HSPA2, HINT2, UBL5, PFKM, NDUFS6, RPL24, DLAT, RTCB, MDH1, HGS, RBKS, TUBB2A, ARF4, BAG2, ALDH6A1, AGL, SVIL, PSAP, TMX3, LETM1, BIN1, SEC24C, CARM1, TNNT3, UQCRB, CYB5R1, ME2, XPNPEP1, FSCN1, MAPRE2, RPS27, EEF2, ATP5ME, CYB5A, ATP2A2, NDUFB10, IMPA1, TST, FUS, BBS4, CBR4, ADIPOQ, PHB2, NID2, ARPC1A, SLC25A11, MYH1, GSK3A, RAB12, RPS8, TIMM50, RPS12, S100A4, VWA8, HSD17B4, TOMM40, COL6A1, PSMB1, TMPO, TMED1, RNF181, PEX11B, DECR1, CAPZA2, MCCC2, ABHD10, GMPPB, NEB, MYOF, TMCO1, SEC22B, DYSF, FLNC, SUCLA2, GLRX, ALDH3A2, CRAT, GALK1, CYCS, CUL1, TMLHE, RTN4IP1, ECI2, MPI, AK1, ATP5PO, RAB5B, VWF, PSMC3, DYNLT1, GYS1, MUSTN1, NID1, DPP7, KPNA4, RHOA, TMEM143, HNRNPA3, PFDN2, PDK2, LDB3, CARNS1, CAPN2, MSRB3, RPL7, USP5, GYG1, COPS8, SRI, MRPL19, FDX1, NDUFB5, NACA, NDUFS5, CMYA5, GCDH, OPA3, RPL8, LUM, GHITM, NPLOC4, MT-ND2, RPLP1, EHBP1L1, SNRPA, IBA57, CELF1, SMPX, CSNK2A1, ASPSCR1, EIF3M, MYLK2, HSD17B10, KGD4
Column: PHY2-14-e71141-s005.xlsx-WGCNA_kme_all-gene; PHY2-14-e71141-s005.xlsx-WGCNA_protein_zscores_by_group-gene

Genes (113): ATP2A3, ACO2, EIF2S3, ACAA2, DYNC1I2, NDUFV2, ESD, CS, ACTA1, CCT5, EIF5A, S100A6, TPM2, NDUFA5, KPNB1, NDUFV1, CCT8, REEP5, MSN, ACTN2, ACTN1, RPL6, ACADVL, USO1, NDUFC2, RPL5, RPL7, NDUFB9, THRB, RAB2A, MYOF, FH, FKBP1A, RPLP2, RPL10A, FLNB, NDUFA9, CRAT, EEF1A1, TUBB, AFG3L2, TNNC2, RACK1, RPLP0, NDUFS3, TMOD4, RPS3A, FLNA, NDUFA3, ATP5MG, DYNC1H1, TPM1, ACTB, SUCLG1, TUBA1B, SUCLA2, DDI2, NDUFB4, MYOZ1, RPS27A, RPS18, FLNC, PDE4DIP, NEDD8, MAPT, HSPB2, IARS2, RHOA, HSPA8, CCT7, NACA, PPIF, IDH2, PCYOX1, COQ8A, ATP5PD, PSMC2, ATP5PO, ALDH5A1, EIF2B1, RPS4X, PRKAR1A, TNNI2, PSMA4, PSMB3, HMGCL, NDUFB3, TST, RPL4, PSMB6, PCCB, NDUFS1, ACTN4, PDP1, PSMB5, RPS7, TPT1, ETFB, VCP, DYSF, ATP5F1A, HSPB7, RTN4, ETFA, S100A13, CFL1, GOT2, NDUFA7, ATP2A1, EEF1A2, FXN, PCMT1, TNNT3
Column: PHY2-14-e71141-s005.xlsx-WGCNA_hub_network_edges-gene

Genes (682): C1S, DIAPH1, SUN1, MRPL15, GCLC, MRPL27, TOMM34, SRR, ACTR10, DHODH, MRPS23, STAT1, CIAO2A, TPR, COX19, SEC62, DYNLT3, MTRES1, ATAD5, C4B, CDC25C, NUP54, MRPS22, COMP, NPTN, SNRPG, EIF4E3, PZP, TJP1, RIC8A, ZBTB38, FGB, CRYM, ZNF428, DUSP23, TUBB1, UBA6, ORM2, EPHX2, DNAJC7, A1BG, ARK2N, HNRNPAB, ITIH3, CCS, PDLIM2, DUT, RNF25, KIF21B, MRPL34, MAIP1, TOMM40L, AFM, NCEH1, PPM1D, STAU2, H4C1, MOB2, HTATSF1, BDH2, UQCC4, MYL11, LOC102724594, SACM1L, HBB, EPB41L2, HP, AMY1A, PYM1, SKIC3, SURF1, KIAA2013, RFTN1, UBAP2, SPRR3, HNRNPC, BST1, MRC2, CFH, MIA2, ABCB6, A2M, TGM1, SH3PXD2A, C1QC, KRT77, KRT6A, GFPT1, SPRR2E, ITIH4, PRKCD, DPYSL4, CRISP3, ARPC3, ADD3, KHDRBS1, KRT3, CFB, HPR, BSN, CPTP, CYFIP1, CALML5, UQCC3, OGN, COL2A1, SNRPD1, PCOLCE, SFN, NUP88, ARMC8, EFNA3, TPP1, MTCH1, H2BC21, LARP1, COL11A2, PTPN13, TMEM38B, SART3, DPP9, THUMPD2, LSM2, CHCHD10, C6, LAMA4, HLA-DRA, BNIP3, MFAP4, SLCO1B1, PTGR3, TMED5, VPS16, IGLL5, ACTC1, STMN1, PHYH, PAXX, GSTT1, COPB1, AGT, SBSN, NCCRP1, MLIP, EPS8, NDRG1, TTC9, TF, HLA-DRB3, RALY, BLOC1S2, IRGQ, DARS2, SERPIND1, MAPK14, USP7, MYH7B, HBG2, COMTD1, LGALSL, ITGA6, MGMT, TPD52L1, MAPK9, DENND2B, GCK, SRP9, GNG5, AGO3, RYR2, GNS, S100A2, APOL1, LRP1, CMA1, PUM1, PGGT1B, CFHR1, ADISSP, RCC1, POSTN, KRT6C, ATP1A3, ABI3BP, GFER, MPZ, NUP93, PPL, CD5L, FBLN5, CCDC158, SIRT2, CYRIB, BASP1, MRPL17, KRT9, FAM114A2, LAMA5, CHMP1A, HSPA12A, A2ML1, H1-5, ORM1, UBA3, ISCU, PIP, RAP2B, S100A7, GAPVD1, PLG, VKORC1L1, MIX23, HMGCS2, BPHL, EMC7, TMED4, AOC3, HBQ1, TPRG1L, DSG3, MRPL33, CD93, CCAR2, KRT25, CIBAR2, APOC3, HBA1, HOMER2, ITIH2, SERPINA3, PPP1R1A, CST4, INPP1, EIF5B, TGM3, MFF, F9, CBR3, COX20, MYL4, SERPINA1, PPIH, TANGO2, C9, NUCB1, UQCC2, GPN1, LGALS3BP, RBBP9, ACAT2, GC, MAGED2, HOMER1, VTN, ABCF2, SERPINC1, GMPPA, KRT6B, MRPL24, ADPRS, APOB, MRPL58, KRT79, LSM4, ITIH1, SCEL, SMYD5, SCAMP4, SPRR1B, GBP1, TSEN15, MRPL43, ALB, DHCR7, RNF170, FBXO7, PRNP, AHSP, NFIA, HYPK, PNPLA2, GGPS1, SORBS2, C8orf82, SNRNP200, PPP3CC, ACSF3, MT-CYB, ATP5MK, MBOAT7, NOS1, HBG1, CLIC3, IVL, ZNF777, LAMB1, FASN, LYZ, PLBD2, TSTD1, PHB1, ANKRD35, STRN, PDCD6, VILL, LPA, TMED7, GIT2, CA1, GM2A, CNP, GPX7, OVCA2, SERPINB4, PPT1, PRKCB, OXA1L, ZG16B, ATP5MC2, OSBPL6, TRIM32, DAP3, HRG, TBCD, CRABP2, PITPNB, CPOX, MTHFS, THY1, F2, PTK2, EARS2, FAM120B, C1QB, PON1, DCAF11, USP19, TBCEL, HOMER3, ATPAF1, SERPINA4, MCAM, CLNS1A, C4BPA, KIF1A, DST, MGLL, HK2, RPL21, CDC5L, METAP1, CD44, CNOT12, DCLK1, ANKRD26, MRPL23, LGALS7, LMAN2, H2AC18, TMEM33, CAVIN3, NCLN, CASP2, USP9Y, RBM38, CST1, SESN3, CLASP1, FAF1, SPRR2A, MTOR, LYPD3, PLA2G4C, TNXB, IFIT3, MAGT1, PRKN, DGKZ, WRN, TRIM29, SLC4A1, GDA, CD9, SKIC2, SNRPB, MYO18B, ANKRD45, ACACB, SCN1B, GSTT2, PBDC1, GET3, PLIN1, UGDH, CIAPIN1, CIRBP, MATR3, PNMA3, CRADD, IGF2R, PTPN1, IGBP1, FGG, ATP2B2, SERPINB3, KNG1, LRRC4C, SMIM11, TINAGL1, RBBP4, NIPAL4, ASPRV1, POLR2I, CIAO1, SLC2A1, OAT, CLIC6, MRPL18, KRT7, CHORDC1, PANX1, TACC1, H2AZ1, LAMTOR3, NNMT, CYP2J2, ECHDC1, SMAD3, MRPS27, DDB2, PGM2L1, VPS37C, COPE, FXR2, ZMPSTE24, APOA2, DPH2, WASHC3, PPP2CB, G6PD, PSMD5, GSTM4, RANGAP1, UROS, CAV3, FLG, SRSF6, CASP3, HIGD1A, PKP1, PPP2R5E, LRRFIP1, HBZ, BCKDK, ASPN, ALDH3A1, EXOC1, ACTBL2, RAB9A, CRNN, DHTKD1, MRPL30, MRPL44, KRT16, CDIPT, KRT78, DNAH14, MIMS1, MRPS16, ATM, SPRR1A, AK6, HNRNPUL1, APIP, DNAJC19, IRAG2, NARS2, NFAM1, CFI, LMO7, DSG1, ANKRD1, AASS, PDF, PPP6R3, ILF2, POFUT1, RWDD1, ARHGAP17, MLC1, RCN2, ADPRH, RELN, TUBA1A, MME, APCS, SLPI, AGPS, UQCC6, KLKB1, C8A, MRPS34, PTBP1, AGPAT1, NAPG, EPB42, TMT1B, GLYATL3, C3, SYNC, HRAS, RGS10, SNX1, IVNS1ABP, UBR3, XIRP2, MRPL39, APOC2, MYH10, DIP2C, SHANK2, RO60, MRPL48, DSP, D2HGDH, NRBP1, EVPL, BOLA3, CYP27A1, HSPA1L, CDC37L1, TUBA3C, PHYHD1, ARMC1, HSDL1, DSC2, TAPT1, C4A, NANS, MAPKAPK2, DBN1, MRPS26, SPG7, CDKN1B, LPIN1, CFD, ABCB7, TMEM167A, ZDHHC8, AMBP, ATP6V0D1, NME3, XPO4, SELENOO, PPP2R5D, CA14, ACTL6A, GATM, GLG1, PHGDH, WDR82, APOH, RRAGA, RUVBL1, MRPL20, CUL4B, SPRR2D, L3HYPDH, MRPS7, MGST1, DMTN, ANKMY2, PPP6R2, APOA1, S100B, APOA4, USP35, ATP5MJ, RPL9, MAP1S, PDCL3, FGA, PNP, C19orf25, GRWD1, SPARC, LSM6, DCUN1D2, NUDCD3, H1-10, IGFBP6, KRT4, UROD, CD55, SEPHS1, AHSG, RBM27, STK31, DERL1, MTR, CNN1, KRT13, RGN, POTEI, POTEF, VAMP3, CD63, KRT17, MOCS3, SPTA1, CLYBL, RBM8A, DHRS1, NARF, CKMT1A, GIPC1, HTRA2, CKAP5, CACNA1G, HPX, NAA30, DRG1, ACSM1, NASP, DNAJB6, RRBP1, KCTD20, PGM2, MRPS17, TTC1, SNRPE, SF3B3, SMS, ENTPD2, NT5DC1, MPDZ, CES1, RAB24, APOF, CRK, NUBP2, S100A14, HPCAL1, RCN1, TIMMDC1, MSRA, SRSF7, CPAP, RPRD1B, PTDSS2, NDUFAF3, NCAM1, PPP1R14C, GYPC, PGLYRP2, SLC41A3, TMEM65, CALML3, SCAMP3, EXOC4, KIAA1671, HCFC1, BCKDHB, HRNR, RBM12, CYBRD1, UPF1, CRYL1, CYSTM1, NT5C2, H1-4, BPIFB1, PCTP, SPAG7, ECM1, PEX19, MRPL49, SIGLEC16, HMBS, HBD, RPIA, SIPA1
Column: PHY2-14-e71141-s013.xlsx-filtered_proteins-gene

Paper: PMC13655361 (part 4 of 5)
